Source: Rummagene, which extracts columns of genes from supplementary tables. Genes are given as human symbols even where the study used another organism, and not in the table's order.

Genes (127): ADAM8, AGER, AGT, ALK, AMH, APP, AR, ARHGEF2, BCL10, BTK, CAMK2A, CAPN3, CARD11, CARD14, CARD16, CARM1, CAT, CD36, CD40, CFLAR, CHUK, CIB1, CLOCK, CLU, CTH, CX3CL1, DDRGK1, DHX33, DHX9, EDA, EDA2R, EIF2AK2, ERC1, FER, GREM1, HSPA1A, HSPA1B, ICAM1, IKBKB, IKBKG, IL18, IL18R1, IL1B, IL1RAP, IRAK1, IRAK2, IRAK4, ITGB2, KRAS, LGALS9, LRRFIP1, MALT1, MAP3K13, MAP3K7, MID2, MTDH, MTPN, MYD88, NFKB1, NFKB2, NLRC4, NOD1, NOD2, NPM1, NTRK1, PIDD1, PRDX3, PRKCH, PRKCI, PRKCQ, PRKCZ, PRKD1, PRKD2, PSMA6, PYCARD, RAB7B, RBCK1, RELA, RHEBL1, RIPK1, RIPK2, RIPK4, RNF25, RNF31, ROR1, RPS27A, RPS3, RPS6KA4, RPS6KA5, SPHK1, TAB1, TAB2, TAB3, TERF2IP, TGFB1, TICAM1, TIRAP, TLR3, TLR4, TLR6, TNFRSF11A, TNFRSF8, TNFSF18, TRADD, TRAF1, TRAF2, TRAF5, TRAF6, TRAPPC9, TRIM13, TRIM14, TRIM22, TRIM25, TRIM32, TRIM37, TRIM38, TRIM5, TRIM52, TRIM62, TRIM8, UBA52, UBB, UBC, UBE2N, UBE2V1, WNT5A, ZBTB7A
Column: 18_2024_5293_MOESM2_ESM.xlsx-POSITIVE_REGULATION_OF_NF_KAPPA-DESCRIPTION_br_from_dataset

Paper: PMC11335291
